Paper: PMC12721125 (part 47 of 164)
Source: Rummagene, which extracts columns of genes from supplementary tables. Genes are given as human symbols even where the study used another organism, and not in the table's order.

Column: peerj-13-20467-s006.xlsx-c5_go_v2023_2_Hs_symbols-Unnamed_112
Genes (1346): RDH13, MAP9, HSD3B7, TRAPPC12, BTBD18, PICALM, S100A9, NLRC4, NDFIP1, CD46, SLF2, PLA2G4A, TNIK, HOPX, BCL7A, WNT2B, TOMM5, PPARD, BAD, TMEM108, FPR1, UBR4, SKAP1, ITGA8, CLDN16, EPHA2, CYB561D2, IL10, EPS8L1, ECH1, EFHC2, DEFA3, CPXM1, FOXC1, SESN1, GSN, GZMM, MTSS2, TRIM6, ZNF580, AURKB, SEMA3F, NGRN, DMAP1, NCAPH2, HRAS, PER1, SEPTIN2, ULBP2, BLOC1S3, USP13, PFDN5, ERVFRD-1, B4GALT5, PAX6, CSK, FLOT1, MARCKS, ZNF540, CD300A, BRME1, LYRM1, IL1R1, MPP7, CRK, CEP120, CRYM, MYLIP, CCDC66, PCDHA7, ASCL1, CDK5R1, SMAD7, UFD1, SLC38A11, OFD1, NXT1, TNFSF18, BSCL2, KCNQ1, SMARCB1, CDH13, BMP7, CSRP2, DHRS4, ID2, CCL8, GBP4, PGRMC1, ATP1A2, SCLT1, MAEA, LPIN2, BCHE, ETFA, FMC1, MICOS10-NBL1, NSL1, JUNB, ARAF, USP5, CMTM7, DDIT3, STAT6, TTBK2, BCL10, ADCY2, PKHD1, DUSP1, NDUFB10, LGALS9, PCM1, TMBIM6, TRIM27, CTSL, SETD5, GHRHR, SYT2, ENPP7, NBAS, RAC1, RDH10, ARF4, CEACAM1, NT5E, BAG5, C10orf90, DRC7, SETMAR, CSF1, SOX7, SGPL1, GRIN2A, NRDE2, HYAL3, PRPF40A, SLC46A2, CDK5, SLC26A8, UBXN2A, FBXO31, FSTL1, ESPL1, P2RY1, RAB11FIP1, GABPA, EVPL, FSHB, FLOT2, TRIM37, SLC25A12, BCL9, SHH, SPN, DPY19L2, CHRNB4, DRD2, GTF2A2, PUS7L, PDE6G, GHRL, ATP6V0E2, PACSIN1, CNOT4, UBQLN2, SLC5A1, SIAH3, RFPL3, TIMM8B, S1PR3, GPR21, TBX21, CASP8, CYP24A1, SOCS1, RBM5, VSNL1, PDGFRB, PARP8, ESX1, SERPING1, NLRP7, RAET1L, FGF10, GNA15, BARD1, DHX36, INA, WIPI2, CHM, HNF4A, H1-5, PAX2, SLC8A1, CCR2, HES5, OR51E2, WNT1, NOTCH1, PAWR, PSEN1, DDB1, OPN3, VPS33A, LMOD1, FOS, ELL3, TUSC2, CCNI, HLA-DRB5, DUS2, RTN4, LPO, HPS6, NTS, MAPK8, SNX7, MLXIPL, TGFB3, LAX1, WNT5A, MEOX1, IFNA6, CCT2, CYP26A1, MTDH, SLC34A1, RSPO1, EIF3A, MYRIP, PPARG, GLDN, RALB, SLC18B1, DRAXIN, ESS2, IL17A, ATP6V1G2, PRKACA, H2BC10, EXOSC5, NDUFA13, CCL2, NOVA2, CXCL1, KANK2, OR13C5, BMP4, RAP2C, LGR6, ZEB2, PLCG2, STX19, EPHB2, BCAN, PRKCB, PGP, NOD2, ASIC1, BFAR, GNGT2, HAX1, CTNNA2, SLAMF1, GABRR1, KCNJ14, RAF1, CLEC10A, MED12L, KIN, EPN3, SMARCD3, BCL2L11, SLC25A27, PRKD1, FGL2, FCGR3B, LMO3, CNR1, CAPN2, RAMP3, MED11, DNAJC1, DCLK2, RPTOR, DST, SERPINB3, TRAPPC2, CTNNB1, TAF9, METTL21A, CXCL10, FABP5, NUDT1, CHRDL1, GSTM2, CXCR2, LPCAT1, ATP1A3, POP7, NOX1, GPR15LG, MAP1LC3A, SULT2A1, MATCAP1, GDI2, CES2, SYNGAP1, DMXL2, GPR52, ESR1, H4C3, CDKL5, KCNJ11, PPP1R1B, DPP10, BCL2L1, THOC6, MRPL32, OR8K1, GCNT2, RNF146, ARID2, BCAS3, EI24, XCL1, PIP4K2B, SLC19A1, CHD5, ZMPSTE24, USP47, CHMP1B, EMP2, BTG2, GPR183, SLC25A19, INSR, NAE1, B4GALNT1, FITM2, CAMK2A, HACL2, BECN2, IL6, MAN2A1, FZD1, TNFRSF14, MPC2, BCL3, SULT1A2, SLC12A6, LEF1, GAD2, C1QTNF3, DLX6, LMNB2, SPINK5, MDK, ISLR2, COP1, RIMS1, CHMP2B, FERMT2, IVNS1ABP, LYPLA1, NFATC3, RGS7BP, S1PR1, PBRM1, SNAPC5, VAV3, CALB2, KCNJ2, VILL, HPCA, C12orf57, MSTN, C9orf72, GREM1, SLC6A3, REV3L, FADD, HLA-DMA, RAD54L, MT-CYB, CDK2, ATP23, MYD88, GBA1, RAB21, FCN1, TAPBP, CHRM5, MTSS1, KRT81, KCNE5, MAGOHB, RPS19, CCND1, ATP2B4, BHLHA15, CHMP6, CA12, MRPS9, PCDHB1, CGA, CLOCK, BORA, RBX1, CHRNB1, WDTC1, DCHS1, NLK, SRI, CCR3, CAMTA1, ITGB1, LAMC3, STX2, MARK3, CSHL1, FZD10, RGS14, PHF10, NR0B2, HBQ1, SLC25A4, LRRC27, TMEM119, TRMT2B, TNNC1, TNR, ATP2A2, P2RX2, MYORG, SURF1, IL23A, NRP2, IFNA13, SND1, CD1E, CCDC34, KCNS2, MAPK14, SYT15, CASR, CDC20, PDK2, MFN2, FGD5, ELANE, CACUL1, TTL, SP6, GNRH1, BBS2, ATP5PO, SLC4A1, GDF9, GPD1L, DSCC1, PATJ, LAMTOR1, MICALL1, XPC, POU4F3, TMED3, FBXL2, DERL2, MKNK2, MCPH1, PCDHGC4, NKD2, GPBAR1, TAOK1, SYCE1, GYG2, CARNS1, SRPK1, RACK1, OMA1, PSMA8, MATN2, CCN3, TMT1A, PCK1, CCDC90B, COL5A2, LMX1A, RFTN1, PTEN, DYSF, HKDC1, GEN1, MC1R, PARK7, CCL26, IL7, CNOT3, SEMA3G, PRICKLE1, CDK4, NOTCH2, PRDX2, ARHGAP21, LILRB1, CBR4, KMT5B, ALDH18A1, KRTAP12-3, HBB, TRPV2, ARF5, ITGB3BP, CCN6, LGALS9B, TIPIN, TBC1D21, RFX3, AREG, SOX10, COQ6, ENO1, ATP10B, GPCPD1, CDK2AP1, RHO, HYCC1, ELOVL3, FUT8, BCCIP, MYH6, EPB41L5, NCAPG, IL7R, LHCGR, NEK4, CCN4, FES, DAB2IP, PLOD3, SLC18A2, SFRP2, TXNL4A, SOX13, LAMP1, SPI1, HOGA1, SDHC, DVL3, PROX1, OR2A4, GLRA1, NANP, CHMP1A, SLC2A7, GOLT1A, E4F1, IFNA7, FOSL2, GSTM4, FBXL18, PLK3, KIF13B, MACROH2A1, TRPV1, TDRD7, CAV1, SLC26A9, TTK, NKX6-1, MTRR, HERC6, CLU, TPRN, SPRR2A, YWHAE, GRID2, LBP, CEP131, MED25, RILP, FGF8, SCOC, RFPL2, CHMP4C, MXD1, PI3, ATP2B2, MAGEA3, ZDHHC8, RASAL1, NUDT16L1, BRIP1, MCOLN1, PDPK1, TENM4, GALNT5, MMD2, CKB, CRKL, ANXA6, TBXT, ECT2, IRF7, TAC4, PIK3CD, KIF5A, STYX, HTR1B, HACD1, SH3RF2, CRIPT, CDC25B, LRTM2, GRIN3B, CLDN19, GIPR, DNMT3A, DNAJC27, RHOC, APPL2, PNPLA2, MYO1C, RASSF5, PLPBP, DNAJB13, MAP1S, ATP6V0B, ITGAM, RBM46, CCR7, USP6, SACM1L, CCNY, FZD4, SOAT2, TFDP1, GBP5, SPAG8, OVCH1, RPL24, POLD1, VANGL1, MAK, SULF2, PAFAH1B1, TTF2, MAGI2, CDKL1, TAF1, TMIGD1, TEK, DLGAP5, SLC10A1, KDR, GLI3, ARHGEF5, TRIM33, CEP63, BIN1, MIB1, ATP4A, DMGDH, PLD3, NCOR1, LRP8, GPC3, C5AR1, SULT1B1, TICAM1, NGFR, HK1, SLC25A22, TGM2, NEIL2, FAM161A, SLC66A1, KIF20B, PINK1, CFD, EPHA7, CNN3, CD274, BMP2, RAG1, MPHOSPH6, SMPD1, DDIAS, CASC3, ERCC4, H2AZ2, HNRNPR, TXNL1, ZNF618, HEY2, TMEM59, SORCS3, TRIM21, KCNIP3, OSR2, DGAT2, PEX5L, EDNRA, GIGYF2, CACYBP, EPS8, CHMP5, KLHL15, ATP1B1, METTL21C, GJA1, IGFBP5, CLCN3, CBS, CDC5L, METTL13, C8orf44-SGK3, ETS1, CD44, HIPK1, CALCA, CKAP5, SIRPA, DMC1, RAB11FIP5, RAB26, MEF2C, MTOR, PRMT6, NOD1, PTGES, CELF1, CITED2, SMARCA4, EFNB2, SYK, ATG12, NFKBIA, CD3E, NEFL, ERBB4, RUVBL2, FBN2, GPD2, TOX3, UCHL3, KCNK9, PARP3, BLM, CAPN3, EIF2AK2, EZH1, E2F4, HIPK2, RPH3AL, NSG1, CCDC42, MEX3D, RPS7, CUX1, CPA1, EMG1, SLC3A2, KRAS, VSTM5, PSMD2, ANGPTL3, CRYBG3, VAMP7, B3GNT3, CASS4, BNIP1, ATP13A2, RIPK3, OSR1, GALNT14, TDO2, CBLB, PBLD, USP38, MAVS, DUSP22, CARTPT, RPS6KA4, PRKAA2, SYNE2, SHISA6, CTNND1, BBS5, HMGCS2, DSE, EPHA3, DLG1, RAE1, CFAP20, CAB39, GMFG, ARHGEF18, MLYCD, DCAF1, RYR1, GUCY2D, FGFR4, STMN2, PIBF1, GALR3, LIPC, BCR, NOX4, SLC46A3, F2RL1, EXT1, HNRNPL, FXYD7, BUD31, ZNF750, MSH2, SSBP3, SOD2, SDC4, DNAJB6, ADH4, TSKU, CBL, RPLP1, CNOT12, PPP3R1, SHLD2, B3GALT2, PLB1, RRM1, BRCA2, SOCS2, RHOU, KIFC3, LMCD1, KRIT1, MBP, NRG1, PLEKHF1, MMP14, MAP4K2, TP63, NOP53, CD40, SLC17A4, PRPF3, CD19, PMP22, MAD2L2, PARS2, SLC2A14, DHFR, USP44, OCLN, KDM4B, AGK, HNRNPU, SIN3A, TP53, LEP, SNF8, PRTN3, GDPD1, GNG8, CRMP1, ISL1, CTDP1, SLC38A4, ARHGAP35, SLC45A1, SRSF3, DCC, GTF2H5, ITGAD, FYCO1, SPC25, CPLX4, HAND1, CMIP, TAP1, BLTP2, MDM2, COL17A1, KRT1, CEP43, ITGA3, TGFBR3, NOC4L, GDF2, DSP, FGFRL1, SAPCD2, DUSP19, BDNF, USP9X, BRCA1, ORMDL2, COL2A1, FAM9B, CASP3, GRP, KCTD5, INSIG1, AMT, SPTLC2, XAB2, EREG, SRC, CDC42, ARID1B, INPP1, CCIN, IL1B, MYO1G, CAMK1, ASB2, KCNH2, THBS4, RPL37A, FOLR3, LIPN, KCNAB3, LRIG3, NDEL1, PRDM11, DCST1, PLCB1, SNCA, BOLA3, GNA12, PRKN, CORO1C, CYP1A1, NUSAP1, RPS6KA1, B2M, COASY, MYB, ULBP1, CTNNBL1, STAT3, SDC1, C1QBP, SEMA4D, IFNA5, ATG9A, TPCN2, SYP, HDAC6, AXL, BMP10, NDUFC2-KCTD14, EIF2S1, TACSTD2, STK3, CACNG4, RHOB, PCSK9, CNTN1, TBX3, SSH1, PC, PDGFB, NSUN4, NIFK, IL12A, IFNA16, KIF2A, NTRK2, TOLLIP, CLEC7A, MYLK2, CEMIP, FBXW7, DDX54, GORAB, MYH9, DNASE1, ZNF451, ARPC5, COX7A1, ATP6V0A1, PPP3CA, ST3GAL2, FBXO7, VIM, SLC27A2, FOXF1, GUCA1B, EFNB3, CDK5RAP3, HSPB1, ATP6V0D1, SLC7A11, NOX5, RELB, CHORDC1, COX7C, MTERF1, AKT2, RBBP7, RPSA, STAC2, FBXO5, SERAC1, BHMT, PPIAL4F, STRN, RAC2, CHMP4B, DENND1A, DPYS, MLLT3, RAB3GAP1, TBP, ERBIN, KDM3A, ITGAV, TGFBR2, SGMS1, SLC15A2, MEIOB, ATP6AP1, PPP1R2B, KCNH1, DCTN2, NSUN3, GDF6, ITGB6, PTK7, SGIP1, KIF3B, FMO2, HSF1, GSTA1, OPHN1, GABRA5, SEMG1, HAVCR1, SMCHD1, NPHP1, GHR, TRAT1, OBSL1, RBM17, KCNK1, NDRG4, PDCD4, CDH1, SCD5, CD160, GOLGA2, DDX21, CENPB, CIDEB, IL18RAP, CDH11, GLI2, MGAT5, CHERP, MTM1, SAA1, HSPA1A, DMRT2, NF1, HGS, CDHR2, HLA-G, POLRMT, PLA2G6, GAPT, CARD11, PXN, STK4, MMP9, MCF2L, CSNK2B, CCR4, RPS6KB2, DDX5, BRSK1, LFNG, NOL3, KITLG, CMA1, DLG4, SOX8, IHH, NF2, RRAS, EPO, CYRIB, RGS18, SNX3, FOXP3, SELENOT, CTSV, BCL2, FHOD3, ARHGDIB, PDGFRA, PIN1, RNF125, INPP5D, INPP4A, SLC5A12, EDNRB, NCK2, EPPIN, PLSCR1, STX7, RAP1GAP2, HTN1, LRRC26, RHOA, COL16A1, PLA2G7, SCN2B, GCC2, FOXO4, EDN1, PKIA, CLK3, CRADD, LILRA5, CERS2, JAK2, CTSS, USP17L24, JPH2, HMOX1, MT-ATP8, SCGB1A1, LAMA5, SGCG, CALHM5, HPN, GAS6, TFPT, APAF1, GPRASP2, PLEKHG2, SERPINB10, DHPS, MYLK, DAB2, JHY, NDUFB3, ORMDL3, GALNT6, ATRNL1, ILK, FIGNL1, HLA-DQB2, PHB2, BTN2A1, KIF3A, HMGB2, CCL20, IKBKB, DTX4, SLC6A18, DENND5A, SPX, IL36A, PDCD6, C8G, CLCN2, ME3, PARP11, ETV3, ALKBH1, KLF10, FZR1, DIO3, IL2RA, RCSD1, GLUD1, MAPK15, CENPK, CLEC16A, CEBPB, PARP2, MANBA, EXOC3L1, LPGAT1, CDH8, UNC119, CHRNA6, HRH3, RELA, CHMP7, GIT1, RPS5, CRTAM, APCS, RIMS3, SCNN1A, DOP1B, CYP46A1, SULF1, TSC1, ECPAS, DDX3X, CFAP97D1, CTH, CHRNA1, HAP1, CORO6, ASAH2, CCL15, WAPL, ATM, GATA6, OR14A16, RET, VPS54, CAPN5, COL4A2, DUSP10, TBXAS1, LBR, DGKK, IQSEC2, VPS37C, SOCS5, JMY, VEGFA, CASP4, NPHS1, CCL3L3, CASP2, SEMA5A, CTTN, ATG3, JAG1, SLC6A4, ARHGAP45, TPH1, IWS1, GRIK3, TYK2, FKRP, CHUK, JUP, MTREX, OGG1, PPM1A, BBS4, P2RX4, DDT, IKZF3, CABP1, NFILZ, RUNX2, IPO7, SPMIP6, LSM6, HSPA2, FAP, CDS1, BRK1, GRB10, HDAC4, PRXL2C, DYRK1B, RAB8A, MYO18B, CXCL17, HSPD1, PLCH1, TRMT44, TGFB2, DDR2, PLA2G3, HOXD8, MARCHF7, BAMBI, CASK, BNIP3, NDUFS8, CABP4, STK10, PGLYRP1, LSG1, CDC7, HLA-DRB4, KLF15, PADI1, HGF, TSC22D1, GDI1, CXCL11, NPHP4, BIRC5, RGS9BP, CLIC2, CCNE1, CCT3, ATF2, FLNA, SPNS2, MTHFS, PTK6, IGLL1, RORB, ZMIZ1, STAC, SIRT1, USP2, TAF11L10, EGF, CDC27, PFKM, LOXL2, OR1J2, HTT, BCAR3, RBBP4, CACNB3, SH2B3, EIF3E, KPNA2, SCN5A, BTC, MICAL3, CPA3, PSMC2, FKBP1B, TARBP2, FKBP7, WNT7A, HOXA5, PPP1CC, PEX2, TNF, PLS1, VHL, MFF, HNRNPA1, ENG, ZNF675, LRCH4, DNAJC13

Column: peerj-13-20467-s006.xlsx-c5_go_v2023_2_Hs_symbols-Unnamed_113
Genes (1329): RAB14, DOK1, CD4, INTS1, LMOD2, IL6, RHOJ, PDGFA, PTK2B, UQCR10, TRIP12, SLC10A2, ARPC5L, TMC8, NOL10, RADX, ROBO1, PEX6, ATP6V0A2, SLC12A5, S1PR1, OR8K3, EBF1, SEC63, NOTCH1, CES3, PLK1, SEC24A, LORICRIN, KPTN, HCRT, MAP2K1, GJA1, CDC27, IL6R, MIEF1, CST3, IKZF3, CEP295, IL17A, SLC25A13, ARHGDIG, PTK2, GABRA6, ATP7A, LRP10, CRIPTO, EEA1, SLC15A3, WNT5B, OR1J4, CNR1, LPL, ARHGAP5, MSR1, P2RX7, S100A10, EPS8L2, MIF, MICALL2, CCN6, APOBEC1, MARCKSL1, KATNIP, DGKE, CASR, GLIPR1L1, PUSL1, LPIN1, NAPEPLD, PIN1, PDSS2, CXCL11, TH, EDNRB, BRSK2, SMAD7, DRD3, SLC5A2, LHX1, TGFBR1, GPATCH3, C3, LPIN3, TOMM6, DUSP22, ADH5, GIPC1, NBN, UGT1A8, CALCA, HAND2, SP7, CLIP3, CCR7, NDUFS1, GUCY1A1, FTH1, PLEKHN1, ESRRB, FIGLA, SLC26A9, MYH10, DNAJC5, SHANK2, GARS1, SLC2A8, NADK, NCAPG2, TIMP1, CHRNA1, CLK4, HOPX, DDX55, PPIAL4G, SMARCE1, NMNAT1, RILP, SLC12A2, NDUFV1, CRB1, HSPA4, SLC7A13, NOL3, LAMP2, CXCR2, TNFRSF11B, IL7, MPST, ERRFI1, SPAG9, PLCH2, PRPF31, RAB27A, TREX1, FKTN, GLI3, ENPP2, DPY19L1, RFTN1, ATG9B, MECP2, PCDHGC5, PPARA, COL3A1, SMARCD3, RNF111, HYCC2, CSF2RB, METTL3, SASH1, CDC16, CYP26A1, TRIM27, BMP5, PRKCI, HERC1, CKM, KDR, TRMT5, RBBP7, HLTF, DHRS9, ITGAE, TERF2IP, P2RX3, RTN4R, CD2, ARHGAP36, DNA2, NXT2, GABRR2, ATP6V0C, OVOL2, THNSL2, ST13, BNIP1, RARRES2, FBXW8, FBXO7, TLR2, PARP2, DGKQ, NME7, BDKRB1, LAMB2, EIF2AK3, ORMDL3, LTV1, NF1, ERCC2, CCT2, CCDC38, HEMK2, GIT1, KIF5B, RBM23, RAB5A, NDUFB11, CHRND, SDC4, GPR18, CXCL2, GNGT1, COX7A2, PLEKHH2, BRINP1, CSNK2A2, PLEK, PPT1, MYL2, TASOR, EXT2, MPV17L2, HSPA5, RNF152, COQ7, KMT5C, CENPN, IFI16, MCM7, UNC119, TACR1, CD177, CFL1, MAPK9, SLC38A2, SNAI2, TIRAP, FZD5, BCL9L, NUPR1, RELA, EPHA4, C9orf72, TBX21, PIGBOS1, SHOX2, NOD2, EBF2, STK10, BAG4, UEVLD, BCL2L11, PTCH1, SUMO1, BICD1, SLC2A2, NSUN5, PDCD6IP, RBX1, BRME1, CDH13, LDLR, SELENOK, SIRT4, ING1, CYP26B1, CDHR5, WNT7A, DENND1B, STAC2, GHRL, SPG11, HLA-DMB, RPLP2, GTPBP4, PIM1, GTPBP3, DMRT3, INAVA, ZAP70, PNPO, HMGB1, IFNA6, HOXA7, SLC8A1, NDUFB4, FCN2, SLC6A4, HGS, CCR9, SYNJ1, LMCD1, GHITM, DGKD, ARID2, RRM2, CFAP69, MCL1, SDHD, UBN1, DIP2B, PPP3CA, GATA4, NDUFAB1, HBZ, B4GALT3, CHMP3, SPAST, CHMP1B, GCGR, ASPM, SCP2, SUPT6H, FAF2, BECN1, FMR1, BROX, ATP5F1A, SENP1, SLC22A4, CACNG5, PAX8, JMJD6, DDX54, LGALS3BP, NGFR, HACD2, MYBBP1A, TEFM, SLC5A3, UBE3A, UFSP2, DNAJC3, XRCC1, RB1CC1, IL10RA, CTNS, HAMP, HYAL2, GLRA2, BSND, RXFP1, HFE, CMTM3, F2, UNC13B, NOTCH2, KIF23, SHISA7, PTCD1, IL12B, RAN, BMI1, CYP51A1, ULBP3, RARG, ETFB, CCT3, KLF4, FGF9, BHMT2, PINK1, GUCA1ANB-GUCA1A, RASGRP1, CADM1, DNAH1, TNFAIP6, POU3F2, CHEK2, ANKRD23, RIPOR1, RPL26, STX3, FOXC2, S100A8, BICC1, DEPTOR, PJVK, EZR, SLX1A, CAV1, SULF1, TNFAIP1, CDC34, CDH4, LIPH, DRD2, MAP1LC3B, SOS1, ITGB8, SERPINB11, EPO, PCNA, CDC25C, SPN, VAPA, PDGFRB, PDZK1, SH3GL2, BRAF, FLOT2, CHMP5, CALCR, TCF7L2, PLD4, CEP63, KIF4A, HACL1, NDC80, NLGN2, COL5A3, FCGR2B, TENM3, NLGN1, LACRT, ZYX, PLCB1, CHMP6, TEKT2, CXCL12, C14orf39, MAP2K6, KDM1A, SGMS2, NCCRP1, BID, POLE3, E2F7, FEM1B, ISL1, LRRC4, BTBD9, ST3GAL3, STK39, MITD1, ODAD3, ATP1A3, EIF4G1, GDPD3, COCH, RHO, CCR1, CUX2, MOB1B, PCDHB6, CEP68, KCNB1, MSX2, WASHC1, TWF2, H2BC1, CABCOCO1, KIF18A, CD19, OSBPL7, CNGA3, PLSCR1, DHFR2, ZNF304, SST, HCN1, IFT20, GADD45A, NIBAN2, RHOBTB1, TGFBR2, BASP1, LGALS9C, STAT3, IDS, BCL6, EIF3B, CCL4, VAMP3, SH3BP1, CD47, CBLC, MYO1H, PDE6H, RNF26, CDKL2, CPNE1, MXD3, TWNK, MED14, SOCS3, IL1B, KCNK6, RICTOR, NPM2, ARHGEF7, MAP2K7, FKBP1A, MYOZ1, MACROH2A2, TOPORS, AZU1, VEGFC, ARF5, SLC7A11, ZNF644, ATXN2, CYB5A, COX8A, LUC7L, CLOCK, SMARCA5, GAS6, KCNJ12, P2RX4, LMNA, PSMD3, ULBP2, PICK1, PRKAG1, CBLB, CABS1, TAP2, AUTS2, ATP1A4, CENPC, NYNRIN, BTK, MC2R, CCNYL1, MSX1, TCP1, AQP1, ECHDC1, SULT1C2, C15orf62, MAPRE1, CELSR2, CRYAB, CACNA1C, EGR1, GDNF, MAP4, P2RY4, BBS7, IRF1, IFNA7, OSM, SRC, ATG16L1, RALA, GPR65, PPARG, LAMP3, CHRNA10, ASAH2B, CDKL5, REC8, MIOX, STMN3, MATN3, KCNS3, HNRNPA1L2, PSMC3, MTERF2, SPC24, SAMHD1, ASH2L, PLCG1, VGF, MT3, UBE2C, IFNA8, RET, PTGES2, DVL1, FOXE3, LOXL3, SYCE1L, CKAP5, CDHR3, NOD1, USP7, CDK5RAP2, SLC38A5, SLC34A1, DIS3, CDH3, CASP3, MYLK2, MMUT, MTPN, CALHM6, MTMR12, IGLL5, CIBAR1, TPD52L1, GPR55, CD160, GDF7, LIG1, RIMS4, PRKAR1A, EBP, MAP1B, TNFSF4, RAPGEF1, GPER1, NDC1, TXNL4B, CSF2, RGS2, POLD2, RNASE10, PLEKHG3, OPN4, QNG1, EPS8L1, SHLD3, GNAQ, SSH1, USP4, UBE2A, PBXIP1, EIF4G2, CLEC4E, ERCC6L, SEC22B, HPD, FYN, TNFRSF1B, KRTAP12-4, SCN3A, LEP, SLC11A1, JPH3, EXT1, BCL2L1, GPRC5B, MTCH2, PGM1, CHMP2A, EPHA8, ANK2, MED13, OR2A42, HLA-DRB1, NFKBID, TOX4, CCNE2, OTOG, TSPEAR, OPRK1, SLC25A23, PGAM4, MT-CO1, DNAAF6, NEDD4L, DLG1, COLQ, RFPL4A, FOLH1, SRPK2, KCNJ16, SERPINE2, GPC1, IFT122, PSMD10, FOXA2, LRRC14, ARF6, SLC4A10, SOX4, MAP2, SNX12, PTN, TAOK2, NTRK1, TNRC6A, TRPV3, PKMYT1, CDH15, SFRP5, PTGS2, ITGB2, PIP4K2C, GCKR, SRF, BPI, MYOD1, KCTD6, CTNNA1, WNT4, SAG, HPS4, GATA2, BAK1, WBP2, NDN, RIPPLY2, HPSE, DPYSL2, MT-ND1, RNF19B, GSTP1, RBM7, IST1, NOG, SYT4, RPLP1, NDUFA2, CLCN4, MEIS2, HTR2A, CENPE, KMT5A, RFPL3, TGFB1, CDS2, SCNN1B, SGCZ, AREL1, VAMP8, WNT3A, IRF4, CD55, CHMP7, CEBPA, XBP1, GGA1, DPCD, BCL3, DUSP3, CDK5, LZTS2, GALNT15, SLC25A41, MAP4K3, LILRB2, ISLR2, DEFA1, HRH1, TAPT1, CSNK2A1, NUBP2, OVCH2, ARHGAP44, BAX, MSH6, SCG2, CASK, SLC7A5, PLA2G4B, DCLK3, GPAT4, PCNT, PCM1, CCT4, COPS2, FLNA, PMAIP1, NIN, GSK3A, IQSEC3, DAXX, PIK3CG, CDC7, MICOS10-NBL1, YEATS4, HTR1B, GNA11, ATP4B, ATP13A3, RAPGEF3, PIK3R1, GRIK2, METTL22, MDFIC, PRMT5, CIB1, ADCY3, SIX1, MCM3AP, DMRTC2, DNAL1, NR1D1, KCNJ10, CANT1, RDH11, EDN1, SCNN1A, C2CD3, RPS6KB1, SMARCC1, GNAI1, IL10, MAP3K13, MLLT6, FST, CTSV, DCN, ATP6V0D2, CCR5, OXTR, SSTR4, GRAMD2A, CD36, IL36B, FMNL1, FCN3, LRP4, SYT1, CDK5R1, CDH12, SCARB2, PPP3CB, CASP9, RPSA2, CCL3, CASP7, SRGAP2, VCP, GNA13, THOC7, CCR2, GABARAP, ELANE, MYD88, FKBP4, BAG3, IQGAP1, FOXP3, HOXA11, PSMG2, HLX, GPC5, TPPP, ERVW-1, PAQR3, PALM3, MSN, HYOU1, SLC45A2, CDC23, CNN1, PCK1, TMT1B, RGS8, CUBN, KCNG2, HSF1, LCK, RBM22, NSUN2, MET, TINF2, WNT11, GRHL1, GRIN1, DTX3L, ALDH1A1, CLECL1, CXCL10, KCNMA1, DHX9, DAPL1, KATNA1, IL2, CORIN, ATP2B3, LEPR, PCDHB10, BCL10, CDH1, ASAP1, STAT1, HSPA1A, FDX1, GLUD2, CDK1, SLC25A12, SLC17A6, BMP2, BIN1, BCAS3, NPY, SH3YL1, CENPF, OTOL1, CR1, ROS1, NOS3, PRIM1, B3GALT4, RAB27B, HTR2C, MEGF8, DUX4, YWHAZ, DDX6, NUDT2, CCNI2, ASIC2, CYTH3, SLC11A2, SYT17, ATP2A1, ZNHIT1, CSRP3, BMP10, CASP5, SSUH2, PARP10, CD276, PTCD2, NEO1, CLASP1, PPP1R10, CTTN, NRP1, DCTN5, LZTS1, FBXL19, PARPBP, CSTPP1, USP8, FBXL2, SESN2, PDCD6, SMC3, LRIF1, PRMT1, APEX1, CBFA2T2, CORO7, HMHB1, CCND2, KIF2C, EFNA1, BBS4, HIPK3, ATP6V1A, JAK1, SIN3A, KLRC1, NEUROD1, HBEGF, SLC25A30, NOCT, FECH, CCNA1, EZH2, SPIDR, SERPINH1, RFTN2, GPIHBP1, CLRN1, LGALS3, CD33, CLDN17, SALL1, GJB2, NOX5, BRCA2, LARGE1, LPCAT2, TACC1, SRSF4, ATP1B1, ATG5, HOXD9, DNASE1, EFNB3, BMPER, CIAO1, TBXA2R, KIF3B, SLC9A1, TCF15, EREG, ATP6V1G3, RDX, TXK, SPX, RCHY1, TRPM4, ARB2A, FIS1, SHH, PRICKLE1, SERPINB4, CLN6, DHX33, TBPL1, AP3B1, DLG5, DDR2, TMEM38B, SLC12A7, HTN3, USP45, HMBOX1, PSPN, VPS37D, CDK5R2, NSG1, LRRC38, B4GALT6, PRKACB, BCL7B, GCN1, FOXP1, RYR2, NUP155, VPS4A, LGMN, TSC1, RPTOR, STK4, LOC102724159, TMED4, DLL3, CPB2, BST1, ITLN1, BTC, CALD1, SEMA5B, CRYGA, CYP24A1, CX3CL1, METTL4, FAM107A, CITED1, TP63, ERBIN, IFNA14, PKN1, MYO9B, POGLUT1, HNRNPD, FAM9C, FCN1, SOX30, BIN2, IL23A, INPP5F, SULT1A3, DDIT3, DHODH, IFNA17, S100A12, METTL14, RRAGA, COPS3, TRMT44, CAD, FHIP1B, DDB2, GUCY2F, SACK1D, GATM, GFUS, MYH9, PEMT, ATP10D, HNRNPU, SOX13, KCNRG, KDM4C, H4C4, OXT, MPO, TULP3, LSM7, B4GALT1, INHBA, GPR88, FPR2, KDM7A, PCK2, CAMTA2, EGFR, GBA1, COMP, PGR, CDK7, TTL, NEU1, IPO7, CHRNA7, OR14A2, PSRC1, CFH, PDPK1, PPP5C, SCN1B, PACSIN2, HLA-DRB5, HLA-DRA, SEMA4A, NOP53, SSC5D, NUMA1, RGN, TRAPPC2B, GPRC5A, CAAP1, YAP1, DAP, SH3RF3, LRRK2, LEO1, HSPA1B, CAMK2G, NOL6, EFNB2, FGB, TIMM9, STAC3, CELA2A, ATP6AP2, PSAP, B3GNT4, GRIN2B, PPP1R2C, FGF2, DUS3L, CLEC12B, UBXN2B, TRAK1, AGMO, RPUSD3, IFNG, LIF, MALT1, CNTN5, MAPK1, GFRA1, CACNA1D, KRT12, NHERF1, PRORP, GALNT7, CAMTA1, SCN3B, RPS6KA5, EPN1, PML, MATCAP2, HIF1A, PLCG2, TRIM60, GDI2, PEF1, WNT8B, TAFAZZIN, COX11, PLSCR2, SEMA3G, EXOSC6, BCL2, UBASH3B, CRNKL1, BMP4, USP5, TWF1, FOXS1, EPPK1, IFNA2, KANK1, GCNT3, PLAU, CTNNB1, SAA1, CCDC57, TAL1, TRIOBP, TPMT, PRKD2, GBP5, KAT6A, NLRP1, BLOC1S6, STAC, CACNB4, DNMT3L, IDI1, CHURC1, VPS33B, MSMO1, SPICE1, ALOX12B, PEX5, EPB41L5, FXN, PAK2, MRPL33, BTN2A2, NSMF, GOLPH3, HMMR, CWC15, HASPIN, TAF11L11, LMBRD1, DVL2, RBSN, SRARP, CTBP2, CDK2AP2, EPHB1, RAF1, FGD6, CLDN3, ITGB6, MDM2, GYS1, GSTM2, PSEN1, ELK1, GHSR, DSEL, ING3, TRHR, GSTO1, GREM1, ARHGEF2, VPS35, PRKACA, FCRL3, TMEM87A, LAMA1, STX1A, GPRC6A, CLDN5, ELOVL4, TIGAR, SOX9, KPNA3, PDLIM5, NAV2, PLD1, IL23R, GTF2B, CCL16, MAP3K5, KCNIP2, ITPKA, AURKA, CNOT6, F2RL2, ARID4A, TNNI1, KCNIP4, PC, CEP57, SQSTM1, EGLN1, INPP4B, PAFAH1B1, RHOA, BHLHA15, CNOT4, TWSG1, RAC1, VHL, LILRB4, NCKAP1L, MMP9, HSPA8, CHML, SERP1, RIPOR2, MARVELD2, SULF2, INPPL1, INSIG2, ERN1, HAVCR2, IPO8, RAC2, C9, PPARGC1A, HCAR2, NPHP1, PXDN, EDN2, OPN1LW, H2BC11, JAK2, RAB11FIP2, CSPG5, CD74, CAV2, SHANK1, FMO4, ATG14, DNAAF1, CCDC68, PRKD1, CDCA8, SLC34A2, BTG2, SLC18A3, EEPD1, BLOC1S4, INPP4A, FLRT3, PDK3, COL1A1, PFKP, TEK, SIDT2, KRT82, CPXM2, ITGB1, HNRNPLL, PDE9A, IL2RB, CXCR4, ERBB2, PCID2, RUNX2, F2RL1, FFAR1, GALNT6, PADI2, MEF2C, CRB2, NPM1, CARD8, DPP4, CAPZA1, ZDHHC1, BACC1, WWC1, PLCE1, SDCCAG8, THOC1, TREM2, CCL21

Column: peerj-13-20467-s006.xlsx-c5_go_v2023_2_Hs_symbols-Unnamed_114
Genes (1345): NOX1, HAS2, GMPPB, RAPGEF3, NNAT, SLC24A4, SERP1, FABP5, ANKRD37, KCNJ2, ECPAS, CSK, PHAF1, SERPINA10, TSEN2, BCOR, ITGAL, F2RL3, CXCL3, RIPK1, KIT, PCK1, GNAZ, CEP70, IL17A, SHROOM2, DNM1L, CASP1, PHOX2A, B4GALNT1, EIF3C, TACR3, TYK2, PTPA, PRAG1, DVL2, HMGB1, NME1, AGPAT1, RAPGEF2, YBX3, ARL1, DNASE1L3, STAG1, TRAPPC2L, IL13, ARHGAP39, NRP1, MYOG, PSMD6, CXCL10, FOLR1, STX1B, B2M, PABIR1, TSKU, AVPI1, DUSP3, DPY19L2, MRI1, CDC25A, DAPK1, SCIN, KCNJ1, DDIT4, TGM2, CTR9, SCN2B, APOBEC2, KIF27, PARK7, CNOT6, RFPL4AL1, CHMP2B, LEP, GREM1, CADM4, SPATA18, WNT1, SERPINB1, KCNB2, CCL5, ECM1, LRRC52, LILRB4, TRAF4, PAX6, CARD11, DHFR, CHRNA10, GJB2, TWF2, ATL1, BTK, RELN, DDX20, CYP7B1, PARP14, STK39, CPNE1, TLR4, ST3GAL1, CD34, EDN3, DISP3, TMEM102, NOS1, CIB2, CES4A, CEP85, CDK3, IBTK, BAIAP3, HCAR2, CD40, COL6A1, SLC6A1, DISC1, GBA1, PAX3, CNOT1, GRM5, CPB2, DNAJB6, EIF3A, GPX1, CHN1, ARID4A, RIF1, BMP6, M1AP, NOS3, GCLC, ARHGAP6, CELSR2, FNBP1L, BRAT1, MAML1, LCN2, HNRNPM, LIG4, EFNA5, OR8K5, FES, CNOT6L, BRK1, CHUK, GALNT16, ATP6V0D1, PCM1, CDH17, RBM4, OXTR, THBS1, EVL, METTL5, MZB1, EZH2, CCDC88C, CDK8, RPLP2, EXOSC7, GUCY1A2, SLC1A5, CNTN6, CTSB, RPUSD4, NDNF, STAT4, GPLD1, CCDC77, MESP1, RAC2, DDT, SLC25A32, NOCT, CCND3, PRKACG, PITX3, DPY19L3, H4C5, ATP1B1, HSPA4L, SOX4, PEG10, ARFGAP1, PCDHB11, OPN1MW, VIP, IFNA2, CAMTA2, PLA2G5, S100A9, RPL26L1, TNKS, KIF13A, LILRB1, PTGER4, CANX, KCNK3, RBCK1, DND1, CLDN5, MEPE, OCA2, SSH2, BTRC, IER3IP1, HAP1, CLASP2, METTL8, TNFSF4, PRICKLE4, EIF2AK4, MBTD1, CSDC2, FANCD2, LTA, NPPB, NPM1, SCYL2, GLRA3, CDK6, RANBP17, CDC42, PCSK4, MUSK, MTLN, DCP1A, CIAO2A, RTRAF, DHRS3, KCNT1, MC3R, JAG1, GPRASP3, UQCC3, FMO5, WNT4, CATSPERT, RBM8A, NDUFAF7, EGR3, PTPRZ1, INPP4B, RASIP1, NELFA, RPA2, OTOGL, CYP2A13, LHX2, KIF3C, FBXW7, DIO2, CTTNBP2NL, CDC45, WDFY3, MYL9, RNF207, GBP6, KPNA1, SLC34A3, TGFB2, PATZ1, PCSK6, RING1, DUSP12, SRC, LIME1, MBTPS2, ATP8A2, CCR2, CORO1C, SIRT6, ALDH1A2, DLL1, MTERF3, CLRN2, SMAD3, NPM2, PABPN1, CLN8, MAPKAP1, ATP6V0E1, ATP8B3, WNT10A, CACNA1H, THOC5, SYCE2, PPP3CC, IPO9, VPS4B, TAF11L12, PGRMC1, MAP2K1, GTF2H1, MVD, MYOZ2, ARHGEF1, BCR, INSIG1, USP13, PLIN5, EPS8L2, CACHD1, GIPC1, TNF, ZNF703, NFIB, COX11, ERGIC1, SULT1E1, PIKFYVE, IL1RAP, KRT83, FRS2, BCAP31, OGG1, ERP29, EPS8L3, TERT, OPRM1, LONP1, EPHB2, TGFBR2, ISG20, DIAPH1, PAK1, IFNG, VAV1, PTPRJ, ELF3, DYDC1, GLI1, BLID, SCN3B, CD79A, EIF4G2, SMARCC2, FLYWCH1, TSG101, ZYX, PRKD3, NDUFAB1, DEFA1B, EEF2K, TBX1, BRSK1, CBFA2T3, CDH5, SULT1A4, SMC2, CD28, DIS3L, USP39, F2R, RAMP2, NDUFV2, KATNAL1, OSBP, MRPL34, NPHP4, LAMB2, CTDSPL2, IFNA8, TRMT5, CD59, HRG, IST1, CAPZA2, CCL22, MT-ND2, RBBP8, RPH3A, DGAT1, USP9X, ICAM1, KIF4B, CBLC, COX7A2L, IL2RG, GPRC5B, FLT1, SCN4B, DAZAP2, PTK2B, SPC25, ANXA1, EFS, MBOAT7, SOX17, PIM1, PCDH17, TBX21, CD63, ATG5, CXCL13, GATA1, MYC, CYP26B1, EBF2, AURKB, CTNNB1, HSPA1A, NUFIP1, MYZAP, ERBB2, RBM3, H2AC25, CXCL12, NEUROD6, USP7, CYBRD1, FOXJ1, TGFA, HAND2, FPR1, SCARB1, PLCG2, PLCB1, PGK2, BIRC2, MYOC, SCNN1B, MRM1, CACNG2, IDI2, BAIAP2, NTN1, CROT, BCL2A1, CHFR, TRIM38, TESK1, ITGA6, STAB2, MIEF2, CDK5RAP2, CSRP1, COX8C, HNRNPA1L3, CACNA1F, CCNJ, CAMK2A, SLC25A13, SLC11A1, DUSP1, TRMT6, ENTPD6, ALOXE3, CPZ, SLAMF8, DNAH10, LIF, COQ8A, PAX2, SLC18B1, DPYSL3, CRB2, CCT5, GP1BA, ENO1, VIM, INTS2, DYNC1LI1, OTOP1, IL20RB, HMGA2, BIN3, DPT, SIRT1, CD101, GHSR, ASB11, SUDS3, KHDRBS1, TBC1D20, NCALD, CCKAR, PLA2G2A, SLC2A9, MEF2A, SLC27A1, CCP110, RALB, YTHDC2, B3GNT5, LGALS3, DNM1, WWC2, CHRNA9, ELK1, ITGB8, LMOD3, ECHDC2, PREX1, SPI1, TNFRSF11B, IL1A, SCG2, PIP4P1, DNAJC9, DLG5, CDS2, DGKI, CCR6, UQCR11, UPF1, CHMP4A, F12, FERMT1, CENPO, CALML5, RNGTT, MACF1, SLC45A3, KPNA4, SUMO2, E2F8, KCTD7, TRPC4, DRC1, PLSCR3, CPNE5, B4GALT4, GKAP1, SLC8A1, FHL1, OR2A5, ERBB4, IDUA, FAM193B, CD55, WFS1, CHRNA2, CPNE2, BCL7C, CGAS, CDH2, CDC73, TSN, ARHGEF4, RNASE10, CCDC39, RRM2B, CDK10, TEAD2, PSEN1, TNC, CEBPB, PGAM1, MYO10, COL1A2, RAD1, COBL, LIN28A, TACR2, HCN2, WNT5A, IL24, DNMBP, CUL1, HSD17B10, GRB10, RAB7A, TACC2, ST3GAL4, KIF3B, HAX1, CACNA1D, EIF4H, CLCN5, SYT5, CYP7A1, MTG2, PLK1, FAT4, RHBDF1, CD200R1, PTK6, EGF, ING2, FOXH1, MYH13, PDGFB, ATP10B, ROPN1B, ERCC3, HIF1A, SMAD4, LCP2, SCRIB, RFPL1, TANC1, FAP, ATP6V0A1, PLXNB2, CORO1A, DFFA, SLC22A5, SESTD1, IDE, RSPH9, HFE, JPH2, TSPO, NEU2, SLC4A2, RUFY3, CDC20, CABP4, SIRT2, TNNT1, MAP3K20, STC1, UBE3C, CFH, STMN4, CERT1, RHPN1, ARHGAP8, ATP6V1B1, MAP1LC3B2, FBXL2, HTT, GMFB, UXS1, ARIH1, PTGES3, PLAUR, PIK3R1, SOX9, PKD2, SPIRE1, PEX14, CCT2, SALL4, NCKAP1L, USP46, SLFN12, RGS20, MET, TOMM20, POLD3, CEBPG, MAP2K2, PIK3CB, DENND1C, FOXO3, MNDA, DGKQ, ASAP2, NMU, GPM6B, FADD, SLX1B, APOA2, PDPN, TFRC, UROC1, PBRM1, APBB2, ERBIN, FLII, ATAT1, UGT1A1, PRMT6, SATB1, ROBO1, SLK, NDUFS2, PRKCE, CEP131, BCL11B, HACD1, RDH12, HOXA9, GALNT7, PPIAL4H, PACSIN1, STARD9, TYMP, TCEA1, CTSC, SLC5A6, HGFAC, ESCO2, BAX, DNAAF11, BCL7A, H2BC10, LEPR, GLUD1, KIF5C, NKX2-1, BMF, STMN1, GNRH1, LIPI, LRRC4B, SHH, PIK3R2, RIMS1, UBE2B, RNF166, PPP1R11, VPS4A, HSPA1B, LCP1, GNAI2, CX3CR1, MLH1, AVP, GTPBP4, MARK4, CDH1, GABARAPL2, MFSD12, SYNJ2, NID1, ILDR1, PECAM1, NLRP12, SPAM1, GJA5, CAV2, SLC25A24, ITGB3, TSHZ1, UPF3B, ITSN1, SLC39A14, LEFTY1, SLC10A3, BCAS3, IGF1, BLTP3B, SHANK3, LILRA3, SIK1, DDX3X, PAGR1, SEMA4B, CAV3, RHOA, TWIST1, MORC3, DRD4, FGFR2, STAU2, IL12B, NPR2, GDF9, CLDN1, REV1, NFKBIZ, CIZ1, G6PD, SLC25A23, RECQL4, MMP9, CCL17, DDX56, BCL2L1, CDK5RAP3, CD14, IL18, SERPINI1, HNRNPU, CCDC57, NRDC, SLA2, CCNB1IP1, KHDC3L, NDUFB5, KCNS1, ATP2A2, TRIP6, PCSK9, NTRK2, SCNN1D, DOK2, MED14, OAZ1, ROM1, PDE4DIP, GCNT4, PLN, CACNG7, FOXL1, ECSIT, RCHY1, RAB30, BMP2, RPS19, IL1R1, CASP8, MAP4K4, HP, GFRA1, CUL3, ATP1B2, GNGT2, ETFBKMT, PIF1, ULBP3, NDUFB2, TUBB, C9orf72, TMEM161A, PKN2, FN1, SUMO1, PSMC4, ARC, RSL1D1, PPFIA2, CRYGB, HRH2, FSTL1, MYLK, RPS6KB2, DDRGK1, HLTF, FAM50A, CCL3L1, HES1, CYP27A1, RNF112, NR2E1, CWC22, STX7, ADCY4, ULK1, WDR1, PTK7, UTY, EPHA7, ATP6V1H, EED, RXFP2, NGEF, TIMELESS, PADI3, FOXO1, P2RX1, DAB2, JUP, ARID1B, OPN5, TCF15, MYBPC1, SMOC2, RPS6, SLC8A2, FAM3C, GRHL2, LHB, MAP2K5, BTG1, IL36G, DLGAP1, SLC6A5, MAPK8IP3, EDNRA, RB1CC1, CHCHD2, GGA1, PCCA, BOK, PDCD6IP, LDLR, CAV1, H6PD, POLDIP2, FCN3, PBK, GAPDH, USP1, IFNB1, HACD3, F10, USH1G, PARL, SULF2, PKP1, RYR3, BNIP1, RIPK2, PGRMC2, TOGARAM1, DUS4L, WRAP53, SERPINB12, BCAR1, PI16, OR1K1, LRG1, B4GAT1, BOP1, KLHL22, PARD6A, HOXA3, KLRD1, KAT2A, MIS12, BIN1, SIRT3, OPA1, SPINK1, LIG3, NFATC2, RAB27B, NOL11, SIX1, PDCD4, CAST, ATP6AP2, ODF2L, HRC, NUDCD2, NDUFA3, CABYR, GRM4, TFAP2A, GDI1, RNF31, EZR, CA4, ZER1, NEDD4L, CASS4, CSNK1E, IFNA16, SLC38A6, CD38, FFAR3, BLOC1S5, PTGER3, RHOBTB2, SNX17, DVL1, MTERF4, SEMA4A, DICER1, PSAT1, C19orf12, IDH1, HLA-F, CXCL11, PRKN, INPP5K, IFI35, POGLUT2, DIP2A, CHRNA4, CHD7, TRAF6, ASIP, MEF2C, MTM1, EGFR, ZBED6, ARK2N, EPHX2, PPP3CA, MACROH2A1, SLC25A42, GOT2, GGA2, FLCN, DVL3, SLC1A2, CIBAR2, WAC, CD19, STAP1, CFHR1, PCK2, PLA2G4C, RAB21, VPS33A, PTP4A1, OR14C36, CLPTM1, PRNP, SEMA6A, SPINT1, RARA, NOTCH1, TOMM7, SLC2A3, MICAL1, CCDC61, GRIPAP1, MED15, DCST1, TMSB4X, SLC37A1, MUL1, CLASP1, USP40, LRRC19, CSN2, METTL15, GSK3B, TAPBP, DLX1, STAC3, SPACA3, NME8, TOX, SERPINB6, P2RX4, NUDT5, CDKL3, DMPK, PRPF39, KRTAP13-1, VPS39, GREM2, FOXP3, CALCR, TMED5, BMP4, SGPL1, MSTN, SLC15A4, FBLN1, POU4F2, MLST8, NKX2-5, RBM28, NSDHL, BCL2L2, CCT3, NDE1, FZD2, MECP2, SLC5A3, CYLD, GHRL, PCNT, NOD2, PPARD, NOP53, CD81, IL27RA, COTL1, FXYD5, SLC17A7, MPV17, CHMP7, EDN1, IL11, BRCC3, PTH, TAF10, WNT2B, INHBB, CTDP1, SELE, PRKCB, S100A7, GP2, HMCES, RMC1, LRRK2, RGP1, COL4A1, MT1A, RPL38, SMARCA4, CALCOCO1, JAK3, LRRTM1, KCNN1, PYCARD, JPH4, CASP6, IL10, STING1, CD4, GSTP1, CDK5, FGF9, MOS, FOSL1, BMPR1A, ELOC, ARX, MYH9, HNRNPR, CD5, YIF1B, IPO5, LAPTM5, BSPH1, KDM4D, DGKZ, FMR1, CDK5RAP1, JAK2, SRSF6, METTL23, PRIM2, ITGB1, HRAS, KCNH2, IL12RB1, SLC26A1, CKMT1A, FYN, CLDN18, RFPL4A, SHISA9, FANCC, TP53, WNT7A, MAF, NSG2, CHRNE, QTRT1, INIP, ATP1B4, SLC38A3, HLA-DRB1, HCK, LNPEP, TLR3, CTNNA2, SPHK2, CASQ2, MPPE1, CACTIN, PPTC7, HPRT1, SYK, ITGB5, PLSCR2, NUMA1, TIMM10B, FEM1A, GK, SOD2, ATP5F1B, HUWE1, CHI3L1, CLSPN, ASIC3, LPCAT3, MGME1, ST13, CDHR2, TNRC6B, FGF1, CKS2, ITGB1BP1, SFRP1, CLN3, BDKRB2, CETN2, CFLAR, CDCA5, MCM3, ATP6V1A, SESN1, CPA1, NUDC, KAT6B, MTCL2, MAK, MPC2, INPP5A, MYD88, CACNG1, ATP6V0A4, GLMN, ITGA11, FICD, BRINP2, CATSPER1, CCT4, PKD1, GRB2, SIX4, ERCC2, CDH13, COPS3, PRKCD, CLEC6A, GPC3, PEX6, GPR183, CCL3, USP8, ARF6, SEC24B, CPD, HIP1R, GAL, SLC7A5, NLRC3, H2BC12, H1-5, ZBTB16, DKK1, CTTN, MYO5A, KCNJ13, DRGX, CSF3, NDC80, SLC27A6, SLC4A11, CLEC14A, PIP5K1A, METTL16, NR1H4, PEX7, TAOK3, CBLL1, PRDM1, COL10A1, ARID4B, CD74, SLC12A8, SEC16A, USP44, SRF, TGFB1, EPB41L4B, MT-CO2, RAB35, IL6ST, KMT5B, BAMBI, CALM1, RRAGA, TPI1, GYS2, BST2, KLF4, CORIN, BRAF, PLD6, ATP13A4, NOX3, PIK3CA, RAB11FIP3, GIT2, PGAP1, CCR3, GPR108, ZBTB46, SYT2, MFHAS1, TRPM4, GABRR3, HLA-E, FOXR1, GALNT8, RPS10, EPRS1, NDUFAF2, DNALI1, PDK4, CEACAM1, DMRTA1, PAXIP1, HIPK4, ASNS, NT5C, ZDHHC11, DNAJA3, SEMA5A, HOMER1, MAPK15, BCL2L13, VCP, BMP5, SAP130, MTOR, ADH6, XRCC1, MXI1, EPDR1, VANGL1, FBXW11, GPSM2, LRP8, CHMP2A, CAB39, STAC2, BCL2, ETS1, GABRB1, GRPR, ELOVL5, ATP11A, MBOAT1, MAGOH, IFNA7, RPS3, PLEK, FFAR2, FXYD1, CR2, PTCD3, MEF2D, FKBP1B, ISL1, LPO, HORMAD1, CARD9, SLFN11, NEDD4, STX12, PARP9, UBE2D1, BICD1, LAMP1, HLA-DOA, CNIH2, MKKS, SCUBE3, KRT20, RRAGB, XRCC4, ITPR3, HSPA5, BACE1, STXBP1, TMF1, IFT172, GART, MFF, HYOU1, PRPF8, STX4, PREX2, MIEF1, FZD1, CARF, CX3CL1
